Paper: PMC8913805
Source: Rummagene, which extracts columns of genes from supplementary tables. Genes are given as human symbols even where the study used another organism, and not in the table's order.

Column: 41419_2022_Article_4663.nxml--Gene_symbol
Caption: the transcriptional responses were similar, TAZ restoration mitigated the MESH1 knockdown-affected changes in ~33% (**2**)  The list of MESH1-affected genes which was rescued by the expression of TAZS89ABLNKAKR1C3CCL5HOXD1KIAA0125VTCN1CHI3L1PDE4DIP /// LOC727893TNFSF10CLIC2SP100C5orf13MN1C10orf81CLEC2B /// CDRT15PHLA-DPA1NFE2HLA-DRANAV3SOX2ABCA1POU2F3LYPD1SPP1VAV3GNALGBP1CTSSPDE4DIPZBTB1HLA-DMBHLA-DMAMSMBBIRC4BPNAV2LMO2TJP3CASC1C9orf61HPGDOAS1GBP2MMP13ABCA12AGTMPPE1CYR61KLHL24INDOSNAI2BDKRB2PDGFDKLRC3FA2HGRAMD1CS100PMUC16CMAHTP73LSLC28A3IGHA1MX14-SepCFBMAFLDB3IL1R1AVILRSAD2ABATCEBPDIGHA1 /// IGHA2RALGPS1SLC16A4ADRB1CTNNA2SLAMF7KLF4ASAH1VPS13CGABARAPL1 /// GABARAPL3CTGFRAB15DSC2HIST1H4HISGF3GHIST1H2AMHIST1H2AEMGC17330MLLT3TncRNAHERC6PBXIP1HIST1H2AGLOC653483---SLC2A5SLC12A8KLF2MIA3STK38LLASS4TXNIPNUPR1HDAC9GABARAPL1IFI44LGLULFGFR3RELNCDH5PPAP2AWDR19TPP1EZH1RTN2C9orf95FZD5HIST2H2BEDOCK4DRAMDNM3ENPEPHIST1H2ACSAT1PRSS8ITPR2SPARCPLXNA2RB1CC1ASS1SLC35D2YPEL5MYL9HLA-EZNF91CTSOGULP1CLUBEANBACH1PDCD4BCL6GRNKLF7SLC9A6SPAG9PLAG1SYT1KIAA0323FLJ20054GADD45BMAP1LC3CC14orf45NEDD4DDAH1PBX1WDR78PLGLB2 /// PLGLB1HIST1H2BICRIP2HIST1H2BG /// HIST1H2BCALS2CR8HIST2H2AA3 /// HIST2H2AA4NEK7CUTL1MORC3HIST1H2BFARTS-1PIK3R3HIST1H2BKEPS15C1orf107BMP2KHIST1H2BEHIST1H2BHMTUS1TLE1SLC17A5STOMLOC727942GALNACT-2DYRK2SOS2CEP68TDRD7RHOQKIAA0831C11orf63ZNF467CBLBPTP4A1MEF2CSOCS5TSGA10CDC42EP3RASSF3CKMT1B /// CKMT1ASELENBP1RP2MGC24039SEC24AULK1ALPPL2ANXA4IRF7IFI27PAIP1SYNE2TESK2DPY19L1HIST1H3HSH3GLB1CHES1GCC2DPP4HIST1H2BDRPL41ZFYVE26ATF6VPS4BCLIC3 /// RABEP1ANKRD46SGK3HIST1H3DPDE4DCYLDPCDHA9 /// PCDHAC2 /// PCDHAC1 /// PCDHA13 /// PCDHA12 /// PCDHA11 /// PCDHA10 /// PCDHA8 /// PCDHA7 /// PCDHA6 /// PCDHA5 /// PCDHA4 /// PCDHA3 /// PCDHA2 /// PCDHA1SLC35A3FAM59APAFAH1B1IL7RC20orf111C14orf101ELF3LZTFL1AQP3RKHD2KIAA0329NCOA1ZCCHC14TSC22D3ID2 /// ID2BKBTBD10PSG5TUFT1ABHD5GPNMBARHGAP5ID2RGPD5 /// RGPD4 /// RGPD8 /// RGPD6FMR1KRCC1DIO2CAMSAP1L1STX6CPESCHIP1DMXL1SMPDL3ACAV2FLJ20160PLEKHC1PSG7PSG4PSG1REEP5RAB11FIP1CCDC92FLJ10357PCLOPSG9HEG1FILIP1LCCNG2PSG6INPP5ACLEC7ANEDD9
Genes (251): SGK3, JHY, HLA-E, HOXD1, CSGALNACT2, PLXNA2, ZCCHC14, SOX2, ULK1, MSMB, CARF, CPE, PRSS8, SPARC, TESK2, NEDD9, SMPDL3A, PDGFD, TXNIP, H2AC6, DOCK4, PSG6, CYLD, SYNE2, DPP4, H3C4, CERS4, RELN, SCHIP1, CDH5, BEAN1, CUX1, PDE4DIP, PBXIP1, IFI27, CCL5, STOM, FZD5, GADD45B, DIO2, PIK3R3, FMR1, ELF3, YPEL5, REEP5, KLRC3, CLU, LDB3, NAV3, PAIP1, VPS4B, BLNK, BBOF1, CAV2, KHNYN, HDAC9, HEG1, NAV2, AKR1C3, ZNF91, CRIP2, KRCC1, UTP25, PCLO, RTN2, SOS2, OSER1, ABAT, RPL41, SAT1, KLHL24, SPP1, H4C8, PLEKHS1, GAREM1, SEC24A, H2AC17, POU2F3, PSG1, LMO2, RHOQ, GULP1, KLHL41, HLA-DMB, HPGD, DNM3, CDC42EP3, KLF2, HLA-DMA, GBP1, SLC12A8, CTNNA2, NEK7, ZBTB1, RB1CC1, NREP, PDCD4, ID2, DYRK2, CEP68, TP63, CCDC92, VPS13C, GRAMD1C, CCN2, DRAM1, GPNMB, AVIL, BDKRB2, ABHD5, ENPEP, STK38L, XAF1, ASAH1, GLUL, HERC6, TMEM260, ABCA12, RSAD2, TNFSF10, NEDD4, MPPE1, EZH1, FILIP1L, ASS1, BACH1, MN1, H3C10, VTCN1, H2BC12, TJP3, MEF2C, LYPD1, CTSO, H2BC9, CLIC2, ATG14, SLC2A5, SLC9A6, CBLB, MX1, CFB, SNAI2, SLC28A3, IRF9, PLPP1, SYT1, PDE4D, MAF, H2BC21, ABCA1, ZNF467, LZTFL1, HLA-DPA1, KLF4, SLC16A4, CAMSAP2, BMP2K, SELENBP1, SOCS5, ATF6, AQP3, GNAL, TECPR2, CTSS, TDRD7, PLAG1, MYL9, RAB11FIP1, CLEC7A, KLF7, MORC3, DMXL1, PSG5, ARHGAP5, MLLT3, RASSF3, RP2, ENTREP1, SLC35D2, PSG4, ANXA4, RALGPS1, IL1R1, GRN, SP100, CCNG2, GABARAPL1, VAV3, TUFT1, ALPG, H2AC8, MTUS1, DSC2, RAB15, INPP5A, FGFR3, ADRB1, MIA3, SH3GLB1, SLC17A5, GCC2, NMRK1, TSGA10, FOXN3, MEX3C, BCL6, NUPR1, AGT, PAFAH1B1, IRF7, DNAI4, PSG9, DNAI7, ZFYVE26, IFI44L, HLA-DRA, SLAMF7, H2BC5, NCOA1, TLE1, MAP1LC3C, PSG7, SPAG9, WDR19, IL7R, MUC16, SLC35A3, DDAH1, NFE2, FERMT2, TSC22D3, OAS1, PTP4A1, ANKRD46, DPY19L1, GBP2, ERAP1, MMP13, STX6, CHI3L1, FA2H, TPP1, EPS15, PBX1, CCN1, ITPR2, S100P, H2AC11, IDO1, CEBPD
